Source: Rummagene, which extracts columns of genes from supplementary tables. Genes are given as human symbols even where the study used another organism, and not in the table's order.

Genes (673): ISX, SYNCRIP, ELP4, ZFHX3, CAMKMT, INTS12, MTMR9, HAND2, B4GAT1, FANCL, OARD1, TBX4, SLC12A5, VRK1, CREB5, IL18BP, TARBP2, CSMD3, RBBP6, ELK3, RAI1, WNT11, HOXC11, MAFF, HOXA13, OTX1, FCHSD2, RBFOX1, RNPEPL1, MYCN, TCOF1, RAB1A, DLGAP3, BUB3, ZBTB20, KCNA1, ARL4C, C9orf50, IL1RAPL2, FBXO11, ZSWIM6, BHLHE41, PCDH9, VAX1, DMBX1, MAPRE2, KCNMA1, CASZ1, C2CD5, ZEB2, PPARGC1A, ECE2, DOCK9, KCNE3, RDH14, ITGB6, QDPR, IGDCC3, RPL31, ADGRB2, JPH3, NSMCE2, CALU, SALL3, PLEKHG1, NR2C2, SPRED1, CTIF, KCNG1, MGMT, TSHZ3, ADRB1, HIVEP1, SND1, ZIC1, AMMECR1, FHIT, HOXC8, THSD4, FGR, CDC27, PURA, TTC29, NFE2L3, CFAP61, ZBTB10, ARIH1, ADAMTS16, SLC8A1, SPEN, N4BP1, BRPF1, PRDM13, SMAD2, FAM181B, RBFOX2, GSX1, CRIM1, SOX21, SFSWAP, DEDD2, WAC, USP7, ARAP3, AGAP3, GALNT5, SMG1, MKNK1, LRBA, HOXC5, NFXL1, ASIC4, ARID4A, MYOD1, YLPM1, RGMA, CLINT1, MORC4, LMX1A, RBM39, OSTM1, KAT6B, ADGRB3, SLC25A3, GRK7, HELT, ME3, ZNF692, KCNJ9, BHLHE22, BCL11B, BRSK1, FOXP2, UNC79, PRKD1, CHIC2, NOL4, NPAS3, GPAT4, NEUROD1, NXPH1, EIF4E3, PTGFRN, KIF26A, CDH7, NEUROG3, C1D, ARMC8, ELAVL4, PSD2, AFF2, TANC2, NEUROG2, SOX3, FOXD2, MEIS1, DYRK1A, SORL1, ZBTB16, CSNK1G3, ZNF507, NSRP1, BNC2, TOP1, CALM1, MOSMO, GPAT3, LOXL4, ATP11C, TBX3, AKAP6, BEND3, ADGRA3, APPBP2, RBM12B, PROX1, STAB2, PTPRF, ASCC2, CAMK2N1, SPI1, NCOA5, GPHN, DLGAP4, CHD3, NR4A2, ASIC2, PPFIA3, CRTAC1, CLPB, RELCH, KAZALD1, BRD10, MARK2, DPF3, NIPAL4, LRRC46, RIMS1, SPRED2, VRK2, IRS1, POLA1, RMP64, HOXB3, LOXL3, GBX2, LGI1, MED12, MRTFB, DLG2, ZNF703, XPO7, CENPS, PNO1, RSBN1, SLC30A7, GLI2, TNPO1, WNT2, PCMTD1, ARID5B, DMTF1, GLI3, RBM14, FMN1, PDE4D, PTCH1, NLGN2, UNCX, IKZF2, ZNF608, CRK, ACSF2, PIK3C2B, DSCAM, WDR72, PKHD1, CRYBB1, KDELR3, LHFPL3, PCBP2, SNX5, RAD21L1, GRIA3, BCL2L14, CLYBL, SSBP2, RNF220, CSNK2B, BAZ1B, DNM3, SDK2, TEAD1, SOX9, VIRMA, NTNG1, NR1D1, CTNNB1, HMX3, ACVR2A, KCNIP2, MSI2, ERI3, DGKH, CDIN1, DLX6, TCERG1, OTUB1, NR6A1, ATG16L1, LTBP3, MAPKAP1, ATG5, SMUG1, ATF7IP, E2F3, FLI1, CDH8, BACH2, VWC2L, KDM2A, DUSP6, RABGAP1L, SYN1, GTF2A1, ARHGAP23, TRIM8, ZSWIM8, SOCS3, AP1G2, PCDHGC5, ZNF800, FOXD3, SRRT, EPS8, FBXL4, FNBP4, PAX2, AKTIP, ITGB8, TMEM178B, CYP26B1, KDM2B, FGF14, DPYD, BTRC, SKIDA1, CACNA1E, LMO3, SPRY2, DDX17, FIGN, FOXG1, EBF1, HOXC10, NEUROG1, GPM6A, PCBD2, UHMK1, FEZF2, TENM3, LRMDA, DPYSL2, DIAPH3, BARHL2, ARHGEF7, PDE3A, EVX2, IDH3B, BTBD9, NSDHL, ATG4C, NKAPD1, RHBDF1, MYT1L, GDNF, ARX, MTOR, EBF2, SMC4, ACIN1, RPLP1, RAP1GAP, ELAVL2, ZNF521, MECOM, PPP1R3F, HEXA, AZIN1, NPAS4, TBC1D5, FOXP4, USP9X, RETREG3, SAMD4A, ZNF407, NTM, GK2, TRIB2, MLLT3, LHX2, TFAP2A, LAG3, SMARCA2, ZZZ3, HOXB6, PKD2, CNOT6L, GRIN3A, AUTS2, VTI1A, SLITRK1, BSX, OTX2, PRRX1, KCTD12, NR1H3, BUD13, FOXB1, YAP1, ZEB1, HOXB4, ANK3, NFIB, ATP2B1, BCOR, NSG2, QTMAN, CHRDL1, CNOT3, SLC44A1, RAD51B, EBF3, ADSL, ADAMTS6, DGAT1, SHANK2, MAP3K3, MED13, PRRC2A, CADM1, MN1, CACNA1A, HOXA9, ILDR2, BCL11A, CEP164, MPPED2, OTOP3, GRAMD1B, TRIP12, INSRR, NR2E1, RIMS2, SNX18, MIDN, UBAP2L, SALL1, DAB2, TREM1, CTNNA2, MYO3B, NR3C2, POU4F2, METTL3, NR4A3, PAPOLG, SIX3, IER5L, XPO1, MAP1LC3A, EGR3, POU4F1, USP49, CPSF4, HOXC12, CALCOCO1, TCF7L2, GSX2, MFSD11, CHD4, CACNA1D, FAM76A, TFRC, PINX1, CD34, WDR74, INSC, EPN2, PKNOX2, RREB1, EFCAB11, DTNA, CTNNA3, ZIC5, NFIA, DOC2A, NUCKS1, OLA1, CCNL1, MTMR4, ARF6, POU3F3, MACROD1, SHISAL2B, NFIX, NUF2, RALGAPA2, ACBD6, HOXA5, LRP4, ISL1, OBSL1, ZMIZ1, GPATCH2L, TRPS1, LMO1, ZNF512B, POU6F2, CDX2, TMEM53, HOXD9, SGIP1, CADPS2, CLDN5, GRAMD2A, MEF2C, SOX12, ZRANB3, PHF12, NOG, CDK15, ITSN1, MRM1, PTBP2, ZNF462, PDE2A, RORA, BMPR1B, IRX1, NRXN1, OLIG3, SMG6, POLG, ATXN2L, TRIM9, GFI1, TBCA, FAAH, PAX5, PPT1, TCF4, ATRNL1, FGF9, TFAP2D, IFNGR1, KLHL14, ESRRB, NELFB, GNAS, LINGO1, THRB, EPC1, TOE1, RHOB, PITX2, SLITRK5, RABAC1, LHX5, DNAJC19, BDNF, AP3B1, USP14, CYLD, PSMD2, MTMR3, FOSL2, PKP4, MEIS2, BRINP1, ZDHHC14, HPCAL1, TFEC, EPHA8, YES1, SDR42E2, AJAP1, GRIN2B, POU2F1, KDM1B, DMD, IRX6, KIZ, MFNG, HOXB5, FST, DBX1, IGF1R, FZD1, DLX1, OSBPL10, RARB, SMAD9, ST18, CDCA2, TENM2, GNAO1, TSHZ2, TTLL11, MPPED1, GRAMD2B, HHEX, GALNT12, RFX4, HADHA, EIF4G2, NKX2-3, EDNRB, MACROH2A1, PRPF18, SOX6, KIF26B, ADORA2B, CRTC2, TSC22D1, ANAPC5, MAP4K4, ANKH, CELF3, WWOX, TFAP2B, TGFB2, RERE, U2AF2, HOXB8, KCNA3, PPP2R2B, TMEM33, CXXC4, TIGIT, CD248, NKX2-2, SLC67A1, BAHD1, TAOK3, HOXD8, HSD17B12, CDK2, PBX1, KIRREL3, TNRC6A, HTRA2, HOXB7, COMMD7, CXXC5, ZNF536, GATA2, GRB14, LHFPL4, SKOR2, TRMT5, TP73, TLE4, ODF2, RPS24, MVB12B, PAX7, TMEM63B, MMP2, LARP1, CELF4, RAD52, NEUROD2, MYH2, NKX6-1, VSIG8, CTDSP2, ETV1, SATB2, HOXB9, PKDCC, SFRP2, CLASP1, VCAN, IL17RA, CENPV, FOXP1, FOXO6, MGA, EFNA5, PAPPA2, ACTN1, KAZN, MACF1, PLAG1, SF1, STARD8, OGDH, NPTN, ADGRG2, SKOR1, SATB1, LMAN1, AGAP2, WBP2, GFRA2, CSNK2A1, CHST11, PCOLCE, MEF2D, CCDC33, TRUB1, LMX1B
Column: pnas.2120887119.sd08.csv--SYMBOL

Genes (680): VTI1A, MAP3K14, PRRC2A, PRRX1, ADGRG2, OTX2, WBP2, FLI1, EFNB1, MYH7, HOXB5, CYLD, PAX7, CRK, CD34, GTF2A1, MTMR9, ISX, KCNMA1, N4BP1, GRAMD2A, JPH3, DOCK9, GDNF, DTNA, CRIM1, SKIDA1, CSNK1G3, BLOC1S5, CYP7B1, EFNA5, MED12, TMEM121B, VCAN, BSX, TNRC6B, IRX6, FEZF2, COMMD7, IRX1, IGF1R, ARMC8, NR4A3, RAD21L1, EPHA8, DOC2A, SLITRK5, PCDHGC3, GFRA2, GFI1, TBCA, CADM1, PPARGC1A, NKX2-2, KDELR3, KAT6B, XPO1, QDPR, ASCC2, CYRIA, RHOB, MEF2D, ARID5B, MRTFB, HOXB7, ABCC4, FOSL2, CEP164, CREB5, SIX3, SF1, FOXB1, CDX2, AMMECR1, PTCH1, NCOA5, DBX1, TTYH2, MAP4K4, FAM181B, GRB14, SYN1, FBXO11, TRIB2, KAZALD1, NTNG1, MAPRE2, DPYSL2, PINX1, PHF12, SFRP2, GLI2, YLPM1, BRPF1, CTIF, MYCL, PIK3C2B, HOXA9, RBM39, ARAP3, CRTAC1, HSD17B12, BCOR, ZNF692, XPO7, NXPH1, GK2, CDH7, CHD3, SMG1, NR1D1, NRARP, SHANK2, GPM6A, HELT, RIMS1, ITPR2, FGR, LOXL3, ACVR2A, TNK2, EGR3, RPS24, GSX1, WNT11, OLA1, TP73, TFPT, FANCL, LMAN1, GLI3, YAP1, RALGAPA2, PFKP, E2F3, NKX6-1, DLX6, SMAD2, TRIM9, BTRC, NFIB, RHBDF1, UNC79, FBXL4, TIGIT, GNAO1, TCERG1, PTPRF, TTC29, CENPV, NR3C2, NRXN1, TRIP12, ATP2B1, CHD2, CYFIP2, BCL2L14, NFIA, POU2F1, STAB2, FNBP4, UBAP2L, BUB3, NSRP1, SPRED1, ERI3, RETREG3, ATG4C, PDE3A, RFX4, FBLIM1, ARX, C9orf50, LGI1, KCNA1, DLGAP3, ELAVL2, HOXC5, MPPED2, CTNNA2, DLX2, PKDCC, GARIN1B, CERKL, RIMS2, FZD9, ELAVL4, LHFPL4, KCTD12, TRMT5, EPN2, HOXB4, FOXP2, RARB, ELK3, PCMTD1, HHEX, NSG2, DPH6, CASZ1, ADAMTS6, TRPS1, ANK3, APPBP2, CALCOCO1, U2AF2, LINGO1, ADRB1, SMG6, GPAT3, MGMT, MYH2, RERE, TMEM53, ZEB2, RAB10, SRRT, MOSMO, GRIN2B, DMD, CADPS, NOP56, UNCX, BDNF, TLE4, B4GAT1, FOXD3, VWC2L, AUTS2, STPG4, KCNE3, KIRREL3, CELF4, HOXB9, GRAMD1B, VIRMA, IER5L, NCOR1, CHIC2, RORA, PLEKHG1, ASIC4, GBX2, KDM1B, NKX2-3, LOXL4, GRK7, NUMA1, ALPL, DMBX1, INSRR, PAPOLG, MMP2, TMEM178B, NR6A1, METTL3, FGF9, ANKH, BRSK1, ZNF462, PSD2, NEUROG2, HOXC12, LARP1, IGDCC3, RBFOX2, KNCN, KIF23, BACH2, ELP4, CDK2, DGKH, RAI1, HOXB8, CCDC33, MRM1, SNX5, TMC6, HOXB6, IFNGR1, SPRED2, MAP3K12, CACNA1A, HMX2, NR4A2, TMPO, SP5, ZRANB3, SGIP1, VAX1, IL20RB, TRIM8, ASIC2, OARD1, DDX17, AZIN1, SATB1, GRAMD2B, RELCH, SMC4, EDN2, THSD4, PAX5, GPATCH2L, RAB1A, MRPS9, KCNIP2, PTBP2, EDNRB, SLITRK1, TMED4, ZNF608, RNF220, FIGN, MYOD1, FOXP4, KLHL1, MORC4, PPFIA3, PAPPA2, LRP4, PBX1, EGLN3, NFE2L3, GIGYF1, RAB29, AGAP2, SPI1, SATB2, ZNF609, ADGRB2, RABGAP1L, SOX14, UBE2D2, RNF145, TRUB1, OSTM1, FAM76A, KCNJ9, ZSWIM8, HOXA13, SLC8A1, C1D, BNC2, TARBP2, PKHD1, CADPS2, LMX1A, SLC44A1, DGAT1, DPYD, HOXC4, NSMCE2, CSNK2B, SNX18, CMPK1, WNK1, FZD1, KIF26B, DYNLRB1, UAP1, ETV1, HIVEP1, PROX1, BCL11A, FHIT, USP49, DAB2, KLHL14, NOG, ZNF521, ZFHX3, ZNF507, SLC67A1, MYT1L, ATRNL1, TANC2, DLG2, EPC1, AKAP6, DYRK1A, NPAS4, BUD13, ECE2, ACIN1, KIZ, SOX3, NFIX, OTUB1, SSBP2, SHISAL2B, TCF7L2, MGA, AKTIP, CTNNA3, TMEM33, CCDC182, ODF2, HAND2, DIAPH3, TENM2, TET2, ARIH1, TEX29, ATF7IP, NKAPD1, MVB12B, GPAT4, PURA, LMO1, CDCA2, SEPTIN4, POLA1, KDM2A, ABCB5, ZIC5, TMEM51, NTM, ZZZ3, MLLT3, POLG, HMX3, LRBA, EEF2K, CDC27, ESRRB, SLC12A5, AFF2, TFAP2D, TMEM198, ZBTB10, ZNF800, SOX12, PNO1, ZDHHC14, ILDR2, CELF3, MACROD1, DSCAM, MACF1, CD248, OTOP3, CTNNB1, C2CD5, RABAC1, BEND3, FOXP1, DNAJC19, HOXC13, MARCHF4, SOX6, NEUROD2, EIF4G1, THRB, POU6F2, PPP1R3F, USP7, HOXC8, EPN3, CCNL1, PDE4D, TCOF1, BRINP1, TSHZ2, LRMDA, DDX3X, GRIA3, BCL11B, CPSF4, TAOK3, LMX1B, PBX3, PPP2R2B, OLIG3, TBX4, EVX2, CLPB, ACBD6, RBFOX1, CDK14, SP4, BMPR1B, PCBD2, MIDN, SPACA7, WDR74, RREB1, GRIN3A, MUL1, RAD51B, NR2C2, MED13, HDHD2, MUTYH, CNOT6L, AGAP3, MPPED1, ZNF536, PITX2, ARHGAP23, ACTN1, LHX5, RNPEPL1, TEAD1, HOXD10, FST, LRP10, OTX1, SLC35B3, TBC1D20, AJAP1, KCNA2, ITGB6, SKOR1, WWOX, CDH8, TTC8, ZNF407, CLINT1, MEF2C, CLASP1, EBF2, VSIG8, PKP4, PTGFRN, DLGAP4, PAX2, CTDSP2, CAMKMT, GALNT5, SALL1, MACROH2A1, ARL4C, ATXN2L, CACNA2D1, ZIC2, NPTN, IRS1, LHX2, ZSWIM6, CYP26B1, DNM3, ADAMTS16, ELFN2, EIF4G2, BARHL2, NR1H3, LAG3, TENM3, FCHSD2, HOXA10, TNPO1, CRTC2, SFSWAP, SMARCA2, KCNIP4, BEND7, ME3, TREM1, EBF3, MTOR, ONECUT1, NEUROG1, CACNA1D, TFAP2B, MECOM, WNT2, VRK2, ZNF703, IL1RAPL2, HTRA2, BTBD9, PEX14, SLC30A7, GPR180, SND1, BRD10, TFEC, RSBN1, CDK15, HPCAL1, KIF26A, ADGRB3, TSC22D1, KCNG1, RRP15, PCDH9, SP2, IKZF2, ITGB8, PKD2, NUF2, MAPKAP1, AP3B1, SAMD4A, FBXW8, OBI1, GPHN, LMO3, ZMIZ1, CFAP61, CACNA1E, CHD4, DUSP6, EIF4E3, TSHZ3, SYNCRIP, ISL1, YES1, GALNT12, MTMR3, ANAPC5, BAMBI, QTMAN, ZNF512B, POU4F2, ARK2C, MFSD11, CHRDL1, RMP64, CXXC4, CHST11, ATG16L1, PDE2A, MN1, RBM14, TFAP2A, FMN1, STRAP, CSMD3, ZEB1, HOXA5, PKNOX2, SPRY2, TBC1D5, VRK1, ARID4A, NFXL1, HOXC11, FGF14, CRYBB1, DPF3, PRKD1, ROCK1, ZBTB20, BAHD1, TOP1, TRIQK, KCNS3, MAFF, ARF6, CCNC, KDM2B, MAP3K3, GSX2, PJA1, SALL3, NR2E1, OSBPL10, ZBTB16, TBX3, MEIS2, DMTF1, NOL4, SORL1, EBF1, ST18, NKX2-8, PLAG1, HOXB3, CLDN5, GATA2, INSC, MELK, TMEM63B, PRDM1, CLYBL, TNRC6A, NEUROG3, NR2F2
Column: pnas.2120887119.sd08.csv--SYMBOL_1

Genes (195): NEUROD2, TERF2, SKIDA1, PMFBP1, CCDC171, CFAP20, RFTN2, MACROD1, ZBTB20, POU4F3, IKZF2, CALD1, FOXO6, EIF4A1, TCF7L2, ARID5B, TSHZ2, CDAN1, CYP26A1, FAAH, TEAD1, GRHL3, USP25, IER5L, BTBD8, SP2, SOX6, AKAP6, RUNX1, NR5A2, NLGN2, LAG3, HOXB5, HDAC7, SMAD2, LMO1, PRDM16, LINGO1, MEIS2, TMEM161B, FKBP5, RSBN1, PTPRE, PPP2R5E, NSMCE2, TRMT5, TOX, IRS1, SLC39A5, CBFB, DMRTA2, NDUFAF3, ARHGEF12, OGT, TTC8, SMG6, DDX17, RPRD1A, ITSN2, HOXB4, BCL11A, NAA30, PSMD2, ZMIZ1, SLC8A1, GRK2, ARID1A, SPRY2, MAST4, LMO4, NT5C2, BHLHE41, TENM2, JARID2, HNRNPA3, TNPO3, ZDHHC17, SGK2, CREB5, BHLHE22, FOSB, RBM39, SHC3, DLG2, DNAH2, FLI1, KLF7, PHC2, NRP2, MRM1, ABCA1, HTRA2, MYCN, ZFPM2, IRF2BPL, IPO13, DLGAP3, IGF1R, ESM1, ARC, CXXC5, HIPK1, TBCA, CSRNP3, TMEM53, H1-0, OTX2, PGS1, DLX6, PBX1, ARB2A, ESRRG, TCF4, ZCCHC7, SZRD1, PSMD7, BCL11B, PTCH1, ADAMTS6, HOXC5, ARHGAP15, FOXB1, GTSF1L, ZEB2, TCOF1, DPYD, FBXL20, SLC25A3, SF1, PURA, BTRC, SLC30A5, TRNAU1AP, HOXB3, ETAA1, ACVR2A, LDB2, ZNF703, NXPH1, CACNA1I, CTDSP2, POU3F1, CDC5L, C4orf54, FAM193B, NR1I2, RBM3, MSI2, RABGAP1L, NDFIP2, HNRNPL, FBXL4, UNCX, GLP1R, SMAD6, MLLT3, LTBP1, YTHDF2, DACH1, PAPPA2, GPC5, ACACA, PDE4D, PRMT9, FIGN, GRIN2B, RNF220, CTNNA1, CHRDL1, RETREG3, CDK6, CBX4, SLC1A3, HOXA11, BRD10, IZUMO3, ZBTB16, ZFHX3, LUC7L2, MBNL1, CELF3, TBC1D5, LRMDA, FAM53A, TRIM8, SOX21, BRSK2, BCL6, TRAPPC14, AMBRA1, CENPS, ZBTB37, ASXL1, ANXA6, MIDN
Column: pnas.2120887119.sd04.csv--SYMBOL

Paper: PMC9173771
